Paper: PMC4760130
Source: Rummagene, which extracts columns of genes from supplementary tables. Genes are given as human symbols even where the study used another organism, and not in the table's order.

Column: FileS4.xls-File_S4-GENESYMBOL
Caption: expression matrix of target genes provide an appropriate measure of EWS-FLI1 activity (see File **S4**)  Weights for up-regulated genes, down-regulated genes and full signature obtained by ROMA to the expression matrix of target genes  Click here for additional data file
Genes (701): MYT1, NCAPH, MACROH2A2, DKC1, FLRT2, DBN1, LDB2, WDR77, EFNB1, PTPN12, PDHA1, SEC23A, BGLAP, RUNX3, PRC1, NMI, CLSTN2, DAPK1, FZD1, PALLD, CCNB2, RHOBTB3, SMAD6, GMPS, EIF5B, RAP1GAP, DHX9, SATB1, CHEK1, CSE1L, SPRY2, TCF3, TMEM70, FNBP1, SLC31A2, GAB2, CAV1, ECT2, FGF7, SMARCC1, MAP2, SALL2, CRYAB, RAE1, PA2G4, GNL2, CD83, BACE2, CKLF, GLCE, COL3A1, CRLF3, SLC39A4, CUL1, PLEKHA6, GTSE1, RAI14, JAK1, HAP1, LSM4, TRHDE, ZFP36L2, SPAG5, PTPN14, TH, NPY1R, SLC25A21, DNAAF5, DNAJC11, PHGDH, RNASET2, DCLRE1A, SP100, SLC1A4, ABI2, STMN2, CDCA3, NUP155, NUP107, MAP7, DCLRE1B, CHRNA3, HSPH1, ACP1, IVNS1ABP, IL1B, RHOH, POLD3, DBF4, AKAP12, UCHL1, TRIM2, CALU, EPHB3, HEXIM1, DAPK2, NDUFS6, TBC1D15, NASP, LMNB1, EXOSC2, CST3, ZDHHC3, ZNF106, TMPO, IL13RA2, MARCKS, OLFM1, PRMT1, CDCA8, SRPK1, PRDX3, TSPAN7, SRR, TAF5, RCOR1, MSH6, BMP1, TIMELESS, TRIB1, GSTM4, NAP1L1, CYRIA, BCL7B, TLN2, APC2, ICMT, TFAP2B, CNTN1, OLFML2B, FUCA1, AURKA, NCALD, SH3GLB1, DUS4L, DEPDC1, ARNT2, PBX2, SSX3, CDC25B, SYNPO, FRMPD1, USP33, MEN1, UPF3B, DDX46, XG, SHMT2, ZNF232, CLCN3, TMEM97, MEIS1, MAPT, PTTG1IP, PLK2, VEGFA, GSR, NOL3, MTMR4, CS, MRPL39, DYRK3, KIFC3, NOL8, TCP1, RANBP1, NR2F6, PPM1G, RAD54B, MGLL, TNNT1, CTPS1, C5, BLMH, ADH5, IGFBP6, DLGAP4, USP20, CACNB2, SLC5A6, PPID, HELLS, GLS, SMOX, FADS1, TIA1, CHAF1A, FBN1, EXOSC8, SYT1, HMGN1, HMGB3, MYOG, MTSS1, SHB, ID2, NEDD4L, NUP85, MRPS7, USP1, CDH15, AGPAT3, NEK7, HIBCH, DUS1L, UBE2V2, ECM1, LOXL2, PEA15, AURKB, TCERG1, UNC13B, GPSM3, PBXIP1, PBX1, PADI2, ELOVL1, ACSL1, S100A2, POLA2, PRUNE1, POLE2, CSPG5, PTPRN, LRRC8B, HIPK1, RBMS1, BIRC5, FOLH1, BAMBI, ARHGAP29, TYMS, MSX1, TRAM2, LSM2, PLAAT4, EPB41, TSPOAP1, INA, PABPN1, CDT1, ARHGEF6, NRG1, CSTF2, CENPA, CCNF, C1S, NSD2, TNS1, CPVL, ID1, GSTM1, SRPX2, IFI27, FBL, PRIM1, RSBN1, NELFE, ADM, ATP13A2, CADPS, NUP205, NCOA1, RCC1, RIDA, IRS2, DNMT1, ATP2B2, SNRPA1, UMPS, CENPM, MAPK1, CSRP2, ACACB, PTPN13, PLAU, ACTR6, PAXIP1, NEFM, STK32B, UAP1, BTG1, MNS1, CEP55, RBM17, PMPCA, GPX3, SLBP, NXT2, LY96, FOXM1, GNL3, DMAC2L, SCPEP1, AP3B2, RPA2, NDUFS2, SLC20A1, PPIF, PRRX1, MRPL1, RAD51, AASDHPPT, MAST2, RTN1, SFPQ, NT5E, NUDT1, CHORDC1, STEAP1, PCCA, SUMO1, MRPL42, EXO1, LMO1, ATAD2, RRM1, CDC42EP2, SERINC3, IPO4, MYD88, MRPS27, FYN, NGDN, CDK2AP2, MYOM2, RBBP8, EXT1, PTBP1, KHK, NUP37, CAST, NMNAT2, RGS5, CDH11, AKAP7, AKAP6, BCAR3, TTLL7, XPO7, TNFRSF1A, CLDN1, NEK4, ACTN2, PASK, PDIA5, PEG10, PLK1, PMP22, PSME3, PTGER3, PLXND1, NFASC, FADD, PPP2R2A, RPL13, CXCL12, PPP6C, SIRPA, RMI1, HOXB2, E2F5, NUP88, DONSON, LAMA5, EZH2, CDC6, MRPL19, ARMC8, TARDBP, CFI, ZNF467, AKT3, FAM3C, SRPK2, MGAT2, S100A10, KMO, LANCL1, TROAP, USP9Y, ABLIM1, MRPL35, GBF1, PGF, CSTF1, RGL1, DDC, KIAA0408, IL6ST, NFATC2IP, RAN, SLC17A7, SDHB, NR3C1, PPP1CC, CA12, HEG1, ACIN1, WDR12, ILF3, RIMS3, SMC4, SAG, IL4R, RUSC2, ALX3, SFXN3, GALNT1, AMMECR1, MYC, NEO1, FANCA, CHN1, ITGA5, KIF15, GRK5, CDC7, KHDRBS1, ZSCAN9, SNAI2, CEBPB, MKKS, ITGA7, TRUB1, AMACR, CBX5, MEIS2, SOX11, FDX1, TSPAN4, COL6A2, SNX4, NELL2, SRRM1, PPP1R3C, SPOCK2, CCND2, FARP1, CITED2, MAPRE1, FEN1, ANP32A, POU4F2, BRD1, MXD4, CDKN3, NR0B1, TNC, ISL1, RNF44, GATA3, PPFIA3, RNASEH1, SORD, CDC20, PFAS, DLG2, SEC24D, TMEM47, PEG3, MPHOSPH6, GYG2, TRIO, SERBP1, GOLT1B, GATA2, DCP2, NGFR, MCM10, NCAM1, TACC3, TGFB2, IL1RAP, CREB3L2, NCKAP1L, CELSR2, RFC3, DUSP10, LYN, CNOT1, APBB2, XDH, PATZ1, LOX, CAV3, AK1, SETBP1, NFKB1, PXMP2, SMC2, WDHD1, MMD, BCCIP, MVP, GAS1, MEF2D, NUP50, CDH4, MCM4, DAG1, RELA, ITGB3BP, CES1, SH2B3, ADAM19, RFC5, GGA2, SKP2, NIF3L1, NET1, LRIG1, KIF5C, NELFCD, NUP58, CASK, OAT, TLE1, MTX1, FRMD4B, PPIB, VEGFC, MDFI, RAD51AP1, ELAVL4, CDS1, TMEM131, MRPS6, BMP7, KIF14, KLF4, SH3GL3, SSH1, COL11A1, TRAFD1, CEBPD, SAT1, CDH8, NUCB2, RPIA, MYO6, MAD2L1BP, DCTD, GPC1, PAPSS2, FCGRT, CRMP1, SUZ12, PTGS1, ADCY9, USP31, LBR, FLNC, FLI1, ARHGAP19, WDR47, NPC2, CAMK2G, HSPA14, P4HA2, PPIC, LARGE1, RXYLT1, PDLIM4, CENPN, CAB39, ZNF423, POU3F1, SPARC, POP1, SCHIP1, ARFGAP3, DNAJA3, CAD, DTYMK, TOP2A, BLVRA, SLC43A1, GART, CAV2, AHDC1, R3HDM1, PLAUR, BUB1, ADGRB3, MDC1, PAPOLA, ATP1B1, GMNN, TAGLN3, GATAD1, ADRB3, SRPX, LIF, HOOK1, PTGES, CAMTA1, SSRP1, PLS3, CCL2, GULP1, PAICS, SYT11, PSMA3, ADORA1, COL1A2, RBMX, SERPINB8, NFYA, SPHK1, PDE2A, ADRA2C, GNPAT, ELAVL2, KIF2C, DNAJC12, SEH1L, AHCY, PDSS1, PCDH17, ELAVL1, S100A6, FKBP4, NRBP1, LAMB3, CHST3, PFKP, YPEL5, NDC1, NUDT11, MCM5, SLC24A3, CLEC11A, UGCG, RYBP, APEX1, AKAP8L, SPATA13, EIF2B5, NFIL3, SEC61G, NDRG4, KIF13B, HIGD2A, TSN, NBN, PITRM1, GMFB, YPEL1, GAP43, DARS1, HIP1R, EMP1, SFRP1, FOSL2, MCM7, HMGCR, WASF1, GLG1, NOL9, RIN3, MANBA, COL5A2, RCHY1, GALNT7, MRPS31, RAD51C, GNAI3, IL32, PIR, CCN1, NKX2-2, MSC, TPM1, CHAF1B, FGF9, ACP3, SKIC2, MYO10, CDKN1C, IDH3B, RNASEH2A, MKI67, HS2ST1, TPX2, CD44, MTHFD1, DRAP1, MRPS14, THBS2, BLM, TDO2, GCH1, ASRGL1, RFC1, HEBP2, ZNF200, PKNOX1, PROS1, TFPI2, PSRC1
